Gene lists read by software from the paper's tables and supplementary files (Rummagene). Names were converted to human gene symbols, whatever the organism studied; row order is not kept.

Genes (10): CORO1C, ESYT2, EXOC6B, FAM114A2, LPAR1, MYOCD, N4BP2L2, SH3PXD2A, TBC1D1, YY1AP1
Column: cmar-11-6215.nxml--Symbol
Caption: significantly altered in women with the grade 3 EC and adjacent non-cancerous endometrial tissue (P<0.0**5**)  Comparison of the grade 3 EC versus the adjacent non-cancerous endometrial tissue for the top 10 downregulated circRNAs (fold change>2 and P<0.05) ranked by fold changes in microarray dataCORO1CESYT2EXOC6BN4BP2L2YY1AP1LPAR1FAM114A2TBC1D1MYOCDSH3PXD2A

Paper: PMC6615731
